Paper: PMC13769529
Source: Rummagene, which extracts columns of genes from supplementary tables. Genes are given as human symbols even where the study used another organism, and not in the table's order.

Column: mmc1.xlsx-Table_S2-Gene; mmc1.xlsx-Table_S3-Protein; mmc1.xlsx-Table_S4-Protein
Genes (401): OR8H2, OR11H12, OR4D1, OR13C4, OR9Q2, OR7A5, OR10G4, OR2T34, OR2M3, OR4C45, OR2V2, OR4K14, OR56B1, OR52N1, OR5T2, OR52P1, OR5P2, OR2T10, OR4M1, OR10T2, OR4L1, OR11H2, OR2T6, OR5AS1, OR9G1, OR10H4, OR10A3, OR5V1, OR14J1, OR4C12, OR5M9, OR51I2, OR6C74, OR11H1, OR13C9, OR6Q1, OR9I1, OR9K2, OR5H2, OR14K1, OR51F2, OR8I2, OR10G9, OR6C75, OR5B17, OR2T7, OR8G1, OR4X1, OR4K13, OR2AG1, OR51A7, OR5K4, OR9A2, OR56B2, OR2A7, OR2A42, OR8H3, OR10H1, OR4A47, OR2T33, OR1G1, OR2W3, OR52E6, OR1J1, OR13C5, OR2A12, OR10H3, OR5F1, OR2L3, OR5BS1, OR2A2, OR8U1, OR1N2, OR12D3, OR10H5, OR7A10, OR5K2, OR8J3, OR5AP2, OR51S1, OR11H7, OR5P3, OR1J2, OR6N2, OR1K1, OR56A5, OR1J4, OR5AR1, OR11A1, OR4D2, OR1L6, OR5J2, OR2I1, OR10V1, OR3A1, OR4C6, OR52N4, OR5B2, OR2F1, OR56A1, OR2T35, OR2T8, OR14L1, OR51G2, OR2M7, OR5A2, OR4F6, OR6N1, OR4M2, OR8B4, OR10D3, OR2T5, OR6C1, OR5D18, OR4K17, OR2Z1, OR4D6, OR4K15, OR2T3, OR2B8, OR10S1, OR51C1, OR1B1, OR6K2, OR51E1, OR2C1, OR5K3, OR4C46, OR56A4, OR6C70, OR2J1, OR8K3, OR52N5, OR13J1, OR8U8, OR9G4, OR51B6, OR8K1, OR7G3, OR10Z1, OR8G5, OR4F15, OR4C13, OR4D9, OR6C65, OR4F17, OR52H1, OR10G7, OR13C3, OR52I1, OR5M11, OR4E2, OR8B2, OR11H6, OR4A5, OR10G8, OR6T1, OR7D2, OR6C2, OR1D2, OR56B4, OR8A1, OR2B6, OR2AJ1, OR13F1, OR14A2, OR56A3, OR1Q1, OR4K1, OR2V1, OR13D1, OR2T12, OR52L1, OR2W1, OR6P1, OR13H1, OR5M10, OR8B8, OR4B1, OR2T11, OR1L3, OR1E1, OR51Q1, OR5AK2, OR51V1, OR1E2, OR52I2, OR2L2, OR2T4, OR52W1, OR51I1, OR3A3, OR14A16, OR6B1, OR2T1, OR5B12, OR51B2, OR11H4, OR1F1, OR52N2, OR6Y1, OR7G2, OR52M1, OR10G6, OR51T1, OR10AD1, OR5A1, OR10R2, OR2L8, OR2D3, OR1C1, OR12D1, OR2K2, OR8J1, OR5M3, OR2L5, OR7C2, OR10A6, OR2B11, OR6F1, OR1L8, OR3A2, OR4C3, OR7C1, OR1M1, OR14C36, OR5AL1, OR1D5, OR4F5, OR6C3, OR4A15, OR2L13, OR4D10, OR1L4, OR4Q2, OR11L1, OR7E24, OR51L1, OR10G3, OR52B6, OR5L1, OR10A7, OR2B2, OR5H14, OR13A1, OR10J5, OR10G2, OR1D4, OR52J3, OR2F2, OR2AT4, OR6B2, OR51A4, OR5L2, OR2AE1, OR10K2, OR2T27, OR4X2, OR2B3, OR8B12, OR10J1, OR2S2, OR6A2, OR2D2, OR10A4, OR4D5, OR5AN1, OR4N5, OR52D1, OR4K5, OR5H6, OR9H1, OR10AC1, OR8K5, OR2G6, OR8U9, OR4D11, OR2M2, OR2A4, OR8D2, OR4E1, OR52E2, OR5B21, OR2A25, OR1I1, OR8D4, OR6K6, OR2J2, OR8J2, OR6M1, OR2G2, OR51B5, OR52K2, OR5T3, OR4N4, OR5D14, OR6C68, OR51B4, OR13C2, OR51E2, OR8G3, OR13G1, OR2T29, OR52E5, OR5B3, OR1S2, OR51F1, OR51A2, OR10AG1, OR10H2, OR2AK2, OR5D13, OR5H1, OR13C8, OR10X1, OR2A14, OR2H1, OR14I1, OR2Y1, OR4C11, OR4A16, OR10W1, OR4F29, OR52E8, OR5AC2, OR5K1, OR6B3, OR8D1, OR1N1, OR6S1, OR52K1, OR52R1, OR6C6, OR2C3, OR7G1, OR10C1, OR7D4, OR2J3, OR52B4, OR12D2, OR10A5, OR8B3, OR10K1, OR9Q1, OR51G1, OR4N2, OR52B2, OR4S2, OR2M4, OR6X1, OR11G2, OR6C4, OR1A2, OR4S1, OR5M8, OR52A1, OR1L1, OR5C1, OR1A1, OR1S1, OR5I1, OR51D1, OR2AP1, OR4K3, OR4C5, OR8U3, OR2G3, OR52A5, OR5T1, OR5D16, OR4Q3, OR52E1, OR10Q1, OR2A5, OR52E4, OR2T2, OR7A17, OR4P4, OR9G9, OR10J4, OR10A2, OR5W2, OR8S1, OR51M1, OR8H1, OR5H15, OR4C16, OR4C15, OR2M5, OR5AU1, OR6K3, OR4F21, OR6J1, OR6V1, OR6C76, OR5M1, OR4K2, OR2H2, OR2AG2, OR9A4, OR10P1
